Source: Rummagene, which extracts columns of genes from supplementary tables. Genes are given as human symbols even where the study used another organism, and not in the table's order.

Genes (201): CD300A NCF1 OAZ1 CNOT12 SLAMF9 LY96 KDELR1 SLC11A1 LAMB2 SAT1 CA9 PHLDA2 CLDN7 BCL3 CATSPER1 SH3BGRL3 ITPKC FLNA STK10 PDIA3 CACNA2D4 CLIC1 IFITM3 SPAG4 PARVB CLCF1 G0S2 PTGIR MT1H RAB32 PLEKHA4 CLEC2B IL4I1 NUAK2 IER5L INAFM1 DTX2 KRT18 UPP1 COL6A2 IGFBP6 MYDGF PPIB FOSL1 S100A10 PRF1 HEXA RRAS ITGA5 PLIN2 TIMP1 NECTIN2 C1orf162 DNPEP EHD2 MMP19 FCN3 CD63 FXYD5 TNIP1 TCIRG1 EFEMP2 HSPA4 GLMP ZYX ANPEP RNASE4 UACA SERPING1 MUC1 TAGLN PSME2 KRT8 OSCAR DOK2 CTSC MT2A SLC75A1 KRT7 EDEM2 NPC2 MRC2 VKORC1 FKBP11 FAM20C PLOD1 PRKD2 TREM1 PODNL1 PLEK2 CARD16 CD151 COL18A1 MYL6 BACE2 TMSB10 MICALL2 MGAT4B TXN HK3 CAVIN3 TGFB1 SSR3 PLK3 SLC49A3 CRNKL1 S100A11 ABCC3 VAMP8 BCL2L12 VENTX CPVL SERPINB6 S100A4 DNTTIP2 QSOX1 DUSP23 TENT5B PSME4 HLA-A ST14 MTHFD1L CD276 CEBPB ISG20 PUM3 PDLIM7 EMP3 TPM2 EMILIN1 LILRB3 MYO1G VAMP5 RGS3 PLXNB2 HSD3B7 CMTM7 ETV7 ANG MYL12A RELB PLP2 APOBR SQOR LRRC32 PPP1R15A EVA1B MVP IFITM2 LOXL1 SERTAD1 TGFB1I1 S100A6 P4HB SLC16A3 CRACR2B METRNL PTPN7 JMJD6 GLA LOX SCO2 RCN3 COXFA4L3 RUNX1 NXF3 ANXA2 HEXB STRA6 SPOCD1 H2AJ P4HA2 SH2D2A TNFRSF14 TPRG1 CHPF2 ACTA2 LGALS1 FSTL3 COXFA4L2 BGN PPP1R18 FAM20A MNMIP1 PIGT MAP2K3 FAM78B TMEM255B POLD4 ECM1 TGFBI IGFBP2 FLOT1 ACOT9 SERTAD3 PLAUR ATF5 SERPINA1 LMNA THBS3 TNFRSF1A
Column: mmc4.xlsx-Sheet1-Unnamed_0

Paper: PMC10998241
